Paper: PMC7667018
Gene lists read by software from the paper's tables and supplementary files (Rummagene). Names were converted to human gene symbols, whatever the organism studied; row order is not kept.

Column: Table_1.docx-0-Primer
Caption: large overlapping regions of the mitogenome based on conserved sequences using Primer Premier 5 (**Supplementary Table S1**)  Click here for additional data file
Genes (9): F5, CD1C, CD1D, F8, F3, F2, ATP5PF, F7, CD1A
